Source: Rummagene, which extracts columns of genes from supplementary tables. Genes are given as human symbols even where the study used another organism, and not in the table's order.

Genes (12): AKT1, AICDA, A2M, AIP, CHUK, ACP5, CYP24A1, CRLF2, PVALEF, ADIPOQ, ADCY10, CBL
Column: Table1.XLSX-Sheet1-Unnamed_1
Caption: Click here for additional data file

Genes (14): ADRA1A, AGER, AFAP1L2, TNNC1, C1QA, CYP27A1, IL6, APAF1, ADM, IKBKB, BDKRB1, ANXA2, APLF, EPX
Column: Table1.XLSX-Sheet1-Unnamed_2
Caption: Click here for additional data file

Genes (14): ANXA1, ARF1, FOXP3, C1QB, ALB, ITGAV, ADRB1, IL6R, CYP27B1, TNNC2, BAD, AIM2, ATAD5, BDKRB2
Column: Table1.XLSX-Sheet1-Unnamed_3
Caption: Click here for additional data file

Genes (14): BAX, IL6ST, ITGB3, C1QBP, BOLA2, APCS, TNNI1, ANXA4, ATP2A2, CYP2R1, ANXA1, GATA3, B2M, C1QA
Column: Table1.XLSX-Sheet1-Unnamed_4
Caption: Click here for additional data file

Genes (13): C1QC, JAK1, BCL2L1, MAP2K1, C1QB, BOLA2B, CAD, TNNI2, APOA2, BATF, APOA1, IFNA2, DHCR7
Column: Table1.XLSX-Sheet1-Unnamed_5
Caption: Click here for additional data file

Genes (14): CALCA, ARRB1, GC, APP, C1QC, ARRB2, JAK2, BID, BCL6, TNNI3, IFNL1, C1R, MAP3K14, CA1
Column: Table1.XLSX-Sheet1-Unnamed_6
Caption: Click here for additional data file

Genes (14): BTK, BCL10, C1QBP, PTPN11, TNNT1, AQP4, BIRC2, C1R, CAPZA1, C1RL, PTH, CALCRL, IL17RA, MAPK1
Column: Table1.XLSX-Sheet1-Unnamed_7
Caption: Click here for additional data file

Genes (12): C1S, TNNT2, BCL3, IL40, RXRA, SOCS3, IL1RAP, ARG2, CALM1, BIRC3, CDC42, MAPK3
Column: Table1.XLSX-Sheet1-Unnamed_8
Caption: Click here for additional data file

Genes (12): TNNT3, BPI, CNN1, IL33R, STAT1, ARRB2, MMP9, RXRB, CCR6, BTRC, C2, CFL1
Column: Table1.XLSX-Sheet1-Unnamed_9
Caption: Click here for additional data file

Genes (11): STAT3, CNN2, IL33, CASP3, C3, C5AR2, CD22, VDR, ECE1, NFKB1, AZU1
Column: Table1.XLSX-Sheet1-Unnamed_10
Caption: Click here for additional data file

Genes (11): IL5RA, TYK2, CD28, CARD16, CACTIN, GSTA2, EDN1, CASP7, PLAU, C3AR1, C4A
Column: Table1.XLSX-Sheet1-Unnamed_11
Caption: Click here for additional data file

Genes (9): GSTO1, C4A, IL9, EDNRA, CD14, C4B, RELA, CD40, CASP8
Column: Table1.XLSX-Sheet1-Unnamed_12
Caption: Click here for additional data file

Genes (10): CD2, C4BPA, CASP9, EDNRB, CARD18, CD40LG, C4B, SPP1, LEF1, HNRNPA2B1
Column: Table1.XLSX-Sheet1-Unnamed_13
Caption: Click here for additional data file

Genes (10): C5, C4BPA, HNRNPDL, CD86, CARD8, GNA15, CD244, LGALS9, C4BPB, CCL2
Column: Table1.XLSX-Sheet1-Unnamed_14
Caption: Click here for additional data file

Genes (10): C4BPB, C5, CD33, LILRB4, CDC37, CASP1, GNAI1, HNRNPF, CGAS, C5AR1
Column: Table1.XLSX-Sheet1-Unnamed_15
Caption: Click here for additional data file

Genes (10): C5, CFLAR, GNAS, CASP8, HSPA9, C5AR2, CLCF1, C6, PDE4D, CD58
Column: Table1.XLSX-Sheet1-Unnamed_16
Caption: Click here for additional data file

Genes (10): C7, C6, IFNG, C5AR1, PRKCZ, CD74, CCL19, CHUK, GNB5, CR1
Column: Table1.XLSX-Sheet1-Unnamed_17
Caption: Click here for additional data file

Genes (10): C7, CCL3, RARA, C6, IL10, GNG13, C8A, CREBBP, CTNNBL1, CHI3L1
Column: Table1.XLSX-Sheet1-Unnamed_18
Caption: Click here for additional data file

Genes (9): CYREN, SCGB1A1, C8B, CSNK2A1, C7, CLEC7A, IL12A, C8A, CCR7
Column: Table1.XLSX-Sheet1-Unnamed_19
Caption: Click here for additional data file

Genes (10): CUL1, MAP2K1, C8A, IL12B, DNAJB9, CRP, C8G, CD33, C9, TNFRSF21
Column: Table1.XLSX-Sheet1-Unnamed_20
Caption: Click here for additional data file

Genes (10): CD36, IL12RB1, C8B, EPHB2, CYBA, MAPK1, C9, TSLP, CALR, DDIT3
Column: Table1.XLSX-Sheet1-Unnamed_21
Caption: Click here for additional data file

Genes (9): CEACAM1, MT-CO2, C8G, DIABLO, CD19, CD46, ERCC1, IL12RB2, RIGI
Column: Table1.XLSX-Sheet1-Unnamed_22
Caption: Click here for additional data file

Genes (9): CD55, DEFA5, JAK1, FADD, C9, CLEC7A, EXO1, CD40, MYL1
Column: Table1.XLSX-Sheet1-Unnamed_23
Caption: Click here for additional data file

Genes (8): CD46, EXOSC3, CPTP, MYLK, JAK2, CD59, FBXW11, ELANE
Column: Table1.XLSX-Sheet1-Unnamed_24
Caption: Click here for additional data file

Genes (8): GLUL, LCP1, EXOSC6, CD5L, F2R, NOS3, CX3CL1, CD55
Column: Table1.XLSX-Sheet1-Unnamed_25
Caption: Click here for additional data file

Genes (8): GRB2, CFB, NPY, F2RL1, CX3CR1, CD59, LMNB1, FCGR2B
Column: Table1.XLSX-Sheet1-Unnamed_26
Caption: Click here for additional data file

Genes (9): FCRL3, F3, NPY1R, MIF, CFD, HRAS, CD93, CFB, EGR1
Column: Table1.XLSX-Sheet1-Unnamed_27
Caption: Click here for additional data file

Genes (9): HSP90AA1, CFB, CFH, PLCB1, FADD, CFD, FOXP3, ERRFI1, MSN
Column: Table1.XLSX-Sheet1-Unnamed_28
Caption: Click here for additional data file

Genes (9): MTAP, GAPT, CFH, IKBKB, PRKCA, F2R, CFD, FCN1, CFHR1
Column: Table1.XLSX-Sheet1-Unnamed_29
Caption: Click here for additional data file

Genes (9): FFAR2, IKBKG, CFI, GPI, P4HB, F2RL1, PTGIR, CFH, CFHR2
Column: Table1.XLSX-Sheet1-Unnamed_30
Caption: Click here for additional data file

Genes (9): FFAR1, CFHR3, CFHR2, CPB2, GDF2, RAF1, IL6, PAK2, HLA-DMA
Column: Table1.XLSX-Sheet1-Unnamed_31
Caption: Click here for additional data file

Genes (8): CR1, FFAR4, JUN, CFHR4, HLA-DMB, HMGB1, RAMP1, PDCD4
Column: Table1.XLSX-Sheet1-Unnamed_32
Caption: Click here for additional data file

Genes (9): CFHR5, HLA-DOA, CFI, CR2, KRAS, HSPA1A, FOXP1, RIIAD1, PITPNA
Column: Table1.XLSX-Sheet1-Unnamed_33
Caption: Click here for additional data file

Genes (8): KSR1, CFP, F10, HLA-DOB, PPIA, CFI, HSPA1B, FZD5
Column: Table1.XLSX-Sheet1-Unnamed_34
Caption: Click here for additional data file

Genes (8): CFP, GAS6, F11, PSME2, HYAL2, HLA-DPA1, CLEC4M, KSR2
Column: Table1.XLSX-Sheet1-Unnamed_35
Caption: Click here for additional data file

Genes (8): MADD, F12, HLA-DPB1, CLU, IL10, GBP5, CPN1, RALA
Column: Table1.XLSX-Sheet1-Unnamed_36
Caption: Click here for additional data file

Genes (8): COLEC10, MAP2K3, RAP1B, HLA-DQA1, F13A1, CR1, GHRL, IL17D
Column: Table1.XLSX-Sheet1-Unnamed_37
Caption: Click here for additional data file

Genes (8): IL17F, RPLP0, CR2, MAP2K4, GHSR, F13B, HLA-DQA2, COLEC11
Column: Table1.XLSX-Sheet1-Unnamed_38
Caption: Click here for additional data file

Genes (8): CR1, GIT1, MAP2K6, IL1B, HLA-DQB1, CRP, SERPINB2, F2
Column: Table1.XLSX-Sheet1-Unnamed_39
Caption: Click here for additional data file

Genes (8): IL6, CSNK1A1, F2R, HLA-DQB2, SNRPA1, GSDMD, MAP2K7, CR1L
Column: Table1.XLSX-Sheet1-Unnamed_40
Caption: Click here for additional data file

Genes (8): DCN, MAP3K1, F3, HLA-DRA, GSTP1, SOD1, KLF4, CR2
Column: Table1.XLSX-Sheet1-Unnamed_41
Caption: Click here for additional data file

Genes (8): MAP3K14, SOD2, CSMD3, F5, HAVCR2, HLA-DRB1, ELANE, LAMTOR5
Column: Table1.XLSX-Sheet1-Unnamed_42
Caption: Click here for additional data file

Genes (8): LBP, HLA-DRB3, STAT4, HDAC2, F10, FCN1, MAP3K3, F7
Column: Table1.XLSX-Sheet1-Unnamed_43
Caption: Click here for additional data file

Genes (8): F11, TALDO1, HLA-DRB4, LEP, FCN2, MAP3K5, F8, HK1
Column: Table1.XLSX-Sheet1-Unnamed_44
Caption: Click here for additional data file

Genes (8): F12, FCN3, TCP1, HLA-DRB5, HMGB1, F9, LGALS9, MAP3K7
Column: Table1.XLSX-Sheet1-Unnamed_45
Caption: Click here for additional data file

Genes (7): MAP3K8, FGA, F13A1, HLA-E, TYK2, HSPB1, LILRA2
Column: Table1.XLSX-Sheet1-Unnamed_46
Caption: Click here for additional data file

Genes (7): HMCES, MAP4K2, LRRC19, FCER2, IFI16, VAMP7, FGB
Column: Table1.XLSX-Sheet1-Unnamed_47
Caption: Click here for additional data file

Genes (6): FCGR3A, HPX, IFNG, MAP2K5, MAPK1, FGG
Column: Table1.XLSX-Sheet1-Unnamed_48
Caption: Click here for additional data file

Genes (6): MAPKBP1, MAPK3, IGF1, KLKB1, HSPD1, FCN1
Column: Table1.XLSX-Sheet1-Unnamed_49
Caption: Click here for additional data file

Genes (30): RPL32, RPL36, RPL4, RPS6, RPL10L, RPS4X, RPS18, RPL23, RPL10A, RPL19, RPS15A, SRP9, RPL21, RPL23A, RPL35A, RPL9, RPS5, RPS23, RPS15, RPL10, RPS12, RPS25, RPS14, RPL15, RPS7, RPSA, RPS3, SRPRB, RPL22, RPL13A
Column: Table3.DOCX-0-Gene
Caption: Click here for additional data file

Paper: PMC9742487
